Paper: PMC12103293
Source: Rummagene, which extracts columns of genes from supplementary tables. Genes are given as human symbols even where the study used another organism, and not in the table's order.

Column: nihms-2039167.nxml-Table_1-PDE
Genes (12): PDE10A, PDE11A, PDE1B, PDE2A, PDE3B, PDE4B, PDE4D, PDE5A, PDE6A, PDE7B, PDE8A, PDE9A
